Source: Rummagene, which extracts columns of genes from supplementary tables. Genes are given as human symbols even where the study used another organism, and not in the table's order.

Genes (99): PHLDA2 YWHAB TMEM59 ATP6V1G1 PPP1R15A SERBP1 EPCAM PPIB CUTA CLDN4 ZNF706 ERGIC3 PDIA6 EZR MGST1 PCBP2 CD63 HLA-B LCN2 PDLIM1 SET TM4SF1 CXCL8 SPINT2 JTB CXCL3 CALR DNAJB1 ATP1B1 SFN PGK1 JPT1 CLDN7 AGPAT2 PKM ATF4 CYSTM1 HLA-A GPRC5A HMGA1 CEACAM5 ZFP36L2 TMBIM6 GDF15 CHMP4B CEACAM6 CXCL1 YWHAZ EIF4G2 KLF6 S100A16 BSG BTG1 MTDH MARCKSL1 HSP90B1 CCNI CLDN3 TIMP1 CD9 MGST3 KDELR2 HLA-C VDAC2 PLP2 RHOB YWHAE GNAS SQSTM1 EIF1AX PERP P4HB AGR2 CIB1 TPM4 MCL1 DDX5 RBM39 TSPAN8 RAC1 ARPC2 S100A14 PIGR LMNA SERP1 FOS MYDGF IER2 KRT19 ATP6V0E1 HNRNPK NFKBIA TSC22D1 IER3 SEC61B OCIAD2 ZFP36 NDUFB9 AREG
Column: 12967_2021_3162_MOESM1_ESM.xlsx-Far-EPI_vs_Center-EPI-DEGs_between_EPI_cells_far_from_the_interaction_center_and_EPI_cells_from_the_interaction_center
Caption: A schematic diagram of our research process is presented in Fig. **1**  Additional file 1. DEGs between EPI cells far from the interaction center and EPI cells from the interaction center

Paper: PMC8650275
